Source: Rummagene, which extracts columns of genes from supplementary tables. Genes are given as human symbols even where the study used another organism, and not in the table's order.

Genes (5): ANPEP, CD44, PROM1, EPCAM, THY1
Column: IJHEP2011-818672.nxml--Markers
Caption: 64 have been shown to be markers for cancer stem cells in HCC patients (**Table 3**)  Markers for cancer stem cell of HCC in recent reportsCD133CD90CD44EPCAMABC transportersCD13

Paper: PMC3235480
